Paper: PMC9578707 (part 10 of 11)
Gene lists read by software from the paper's tables and supplementary files (Rummagene). Names were converted to human gene symbols, whatever the organism studied; row order is not kept.

Column: elife-81398-fig2-data4.xlsx-S0076-A2-Symbol
Genes (1432): AASDH, ABCA13, ABCC11, ABCG2, ABHD1, ABHD16A, ABHD3, ACER3, ACKR2, ACKR3, ACKR4, ACKR5, ADGRA1, ADGRA2, ADGRA3, ADGRB1, ADGRB2, ADGRB3, ADGRD1, ADGRD2, ADGRE1, ADGRE2, ADGRE3, ADGRF1, ADGRF3, ADGRF4, ADGRF5, ADGRG1, ADGRG2, ADGRG3, ADGRG4, ADGRG5, ADGRG6, ADGRG7, ADGRL1, ADGRL2, ADGRL3, ADGRL4, ADGRV1, ADIPOR1, ADIPOR2, ADORA1, ADORA2A, ADORA2B, ADORA3, ADRA1A, ADRA1B, ADRA1D, ADRA2A, ADRA2B, ADRA2C, ADRB1, ADRB2, ADRB3, ADTRP, AGTR2, AGTRAP, AIG1, ALDH16A1, ALOX5AP, AMFR, ANO10, ANO3, ANO4, ANO5, ANO7, ANO8, APH1A, APH1B, APLNR, APOL1, APOL2, APOL6, APOLD1, ARSF, ARSH, ARSL, ASTN1, ASTN2, ATRAID, ATRN, ATRNL1, AUP1, AVPR1A, BDKRB1, BDKRB2, BEST3, BEST4, BFAR, BMPR2, BRI3, BRI3BP, BRS3, BSCL2, BTN2A2, C3AR1, C5AR1, C5AR2, CALCR, CALHM5, CASD1, CATSPERQ, CCDC51, CCKAR, CCKBR, CCR1, CCR10, CCR2, CCR3, CCR4, CCR5, CCR6, CCR7, CCR8, CCR9, CCRL2, CD151, CD19, CD200, CD34, CD36, CD37, CD47, CD53, CD63, CD81, CD82, CD9, CDAN1, CDH11, CELSR1, CELSR2, CELSR3, CKLF, CKLF-CMTM1, CLEC7A, CLPTM1, CLPTM1L, CLRN1, CLRN2, CLRN3, CMKLR1, CMKLR2, CMTM1, CMTM2, CMTM3, CMTM4, CMTM5, CMTM6, CMTM7, CMTM8, CNIH1, CNIH2, CNIH3, CNIH4, CNR1, CNR2, CRHR1, CRHR2, CTAGE1, CWH43, CX3CR1, CXCR1, CXCR2, CXCR3, CXCR4, CXCR5, CXCR6, CYSLTR1, CYSLTR2, DAPL1, DCST1, DCST2, DCSTAMP, DDR1, DENND4B, DENND4C, DENND5A, DENND5B, DERL2, DERL3, DIP2A, DIP2C, DISP1, DISP2, DISP3, DMAC1, DNAJC13, DNAJC14, DNAJC22, DNAJC25, DPY19L1, DPY19L2, DPY19L3, DPY19L4, DRD1, DRD2, DRD3, DRD4, DRD5, DSEL, DUOXA1, DUOXA2, EDNRA, EDNRB, EMP1, EMP2, EMP3, ENDOD1, ENTREP2, ENTREP3, EPHA1, EPHA3, EPHA4, EPHA5, EPHA8, EPHB2, EPHB6, EPSTI1, ERVFRD-1, ERVV-2, ESYT1, EVI5, EVI5L, F2R, F2RL1, F2RL2, F2RL3, FAABTP, FAIM2, FAM234B, FFAR1, FFAR2, FFAR3, FFAR4, FITM1, FITM2, FMR1NB, FPR1, FPR2, FPR3, FSHR, FZD1, FZD10, FZD2, FZD3, FZD4, FZD5, FZD6, FZD7, FZD8, FZD9, GABBR1, GABBR2, GABRA1, GABRA2, GABRA3, GABRA4, GABRA5, GABRA6, GABRB1, GABRB2, GABRB3, GABRD, GABRE, GABRG1, GABRG2, GABRG3, GABRP, GABRQ, GABRR1, GABRR2, GABRR3, GALR1, GALR2, GALR3, GCGR, GDAP1, GDAP1L1, GHITM, GHRHR, GHSR, GIPR, GLP1R, GLP2R, GNRHR, GPBAR1, GPER1, GPHRA, GPHRB, GPM6A, GPM6B, GPR101, GPR107, GPR108, GPR119, GPR12, GPR132, GPR135, GPR137, GPR137B, GPR137C, GPR139, GPR141, GPR142, GPR143, GPR146, GPR148, GPR149, GPR15, GPR150, GPR151, GPR152, GPR153, GPR155, GPR156, GPR157, GPR158, GPR160, GPR161, GPR162, GPR17, GPR171, GPR173, GPR174, GPR176, GPR179, GPR18, GPR180, GPR183, GPR19, GPR20, GPR21, GPR22, GPR25, GPR26, GPR27, GPR3, GPR31, GPR32, GPR33, GPR34, GPR35, GPR37, GPR37L1, GPR39, GPR4, GPR45, GPR50, GPR52, GPR55, GPR6, GPR61, GPR62, GPR63, GPR65, GPR68, GPR75, GPR78, GPR82, GPR83, GPR84, GPR85, GPR87, GPR88, GPRC5A, GPRC5B, GPRC5C, GPRC5D, GPRC6A, GRM1, GRPR, GSG1L, HCAR1, HCAR2, HCAR3, HCRTR1, HCRTR2, HEATR5A, HEPACAM2, HEPH, HHAT, HHATL, HIGD1A, HIGD1B, HIGD1C, HIGD2A, HLA-F, HRH1, HRH2, HRH3, HRH4, HTR1A, HTR1B, HTR1D, HTR1E, HTR1F, HTR2A, HTR2B, HTR2C, HTR3A, HTR3B, HTR3C, HTR3E, HTR4, HTR5A, HTR6, HTR7, HTT, IFI27, IFITM1, IFITM10, IFITM2, IFITM3, IFITM5, IFNAR2, IGSF1, IL23R, IL9R, INSIG1, INSIG2, INTS1, INTS14, ITPR2, ITPR3, ITPRIPL1, JAGN1, JKAMP, KIAA1549, KIDINS220, KIR2DL4, KISS1R, KLB, KNCN, LBR, LDAF1, LEMD2, LEMD3, LEPR, LEPROT, LEPROTL1, LETMD1, LGR4, LGR5, LGR6, LHCGR, LHFPL1, LHFPL2, LHFPL3, LHFPL4, LHFPL6, LHFPL7, LILRB1, LIM2, LMBR1, LMBR1L, LPAR1, LPAR2, LPAR3, LPAR5, LPAR6, LRRC37B, LRRC55, LSR, LTB4R, LTB4R2, LYSET, MADD, MAL, MAL2, MALL, MARVELD1, MARVELD2, MAS1, MAS1L, MC1R, MC2R, MC3R, MC4R, MC5R, MCHR1, MCHR2, MCTP1, MCTP2, MED24, MFSD1, MFSD11, MFSD12, MFSD2B, MFSD6, MIA3, MIMS2, MIP, MLNR, MOG, MOSPD1, MOSPD3, MPDU1, MRGPRD, MRGPRE, MRGPRF, MRGPRG, MRGPRX1, MRGPRX2, MRGPRX3, MRGPRX4, MS4A1, MS4A12, MS4A13, MS4A14, MS4A15, MS4A18, MS4A2, MS4A3, MS4A4A, MS4A4E, MS4A5, MS4A6A, MS4A6E, MS4A7, MS4A8, MTNR1A, MTNR1B, MYADM, MYADML2, MYMK, NAA25, NALF1, NALF2, NAT14, NCAM2, NCKAP1, NCKAP1L, NCKIPSD, NDC1, NEMP1, NEMP2, NINJ1, NINJ2, NKG7, NKPD1, NMBR, NMUR1, NMUR2, NPBWR1, NPBWR2, NPC1L1, NPFFR1, NPFFR2, NPSR1, NPY1R, NPY2R, NPY4R, NPY5R, NRG3, NRSN1, NRSN2, NTSR1, NTSR2, OCIAD1, OCLN, OCSTAMP, OPN1MW, OPN1MW2, OPN1SW, OPN3, OPN5, OPRD1, OPRK1, OPRL1, OPRM1, OR10A2, OR10A3, OR10A4, OR10A5, OR10A6, OR10A7, OR10AD1, OR10AG1, OR10C1, OR10G2, OR10G3, OR10G4, OR10G7, OR10G8, OR10G9, OR10H1, OR10H2, OR10H3, OR10H4, OR10J1, OR10J5, OR10K1, OR10K2, OR10P1, OR10Q1, OR10R2, OR10S1, OR10T2, OR10V1, OR10W1, OR10X1, OR10Z1, OR11A1, OR11G2, OR11H4, OR11H6, OR11L1, OR12D2, OR12D3, OR13A1, OR13C2, OR13C3, OR13C4, OR13C5, OR13C8, OR13C9, OR13D1, OR13F1, OR13G1, OR13H1, OR13J1, OR14A16, OR14C36, OR14I1, OR14J1, OR1A1, OR1A2, OR1B1, OR1C1, OR1D2, OR1D5, OR1E1, OR1E2, OR1F1, OR1G1, OR1I1, OR1J1, OR1J2, OR1J4, OR1K1, OR1L1, OR1L3, OR1L4, OR1L6, OR1L8, OR1N1, OR1N2, OR1Q1, OR1S1, OR1S2, OR2A1, OR2A12, OR2A14, OR2A2, OR2A25, OR2A42, OR2A5, OR2AE1, OR2AG1, OR2AG2, OR2AP1, OR2AT4, OR2B11, OR2B3, OR2B6, OR2C3, OR2D2, OR2D3, OR2F1, OR2F2, OR2G2, OR2G3, OR2G6, OR2H1, OR2H2, OR2J2, OR2J3, OR2K2, OR2L13, OR2L2, OR2L3, OR2L5, OR2L8, OR2M2, OR2M3, OR2M4, OR2M5, OR2M7, OR2S2, OR2T1, OR2T10, OR2T11, OR2T12, OR2T2, OR2T27, OR2T29, OR2T3, OR2T33, OR2T34, OR2T35, OR2T4, OR2T5, OR2T6, OR2T8, OR2V1, OR2V2, OR2W1, OR2W3, OR2Y1, OR2Z1, OR3A1, OR3A2, OR3A3, OR4A15, OR4A16, OR4A47, OR4A5, OR4B1, OR4C11, OR4C12, OR4C13, OR4C15, OR4C16, OR4C3, OR4C46, OR4C6, OR4D1, OR4D10, OR4D11, OR4D2, OR4D5, OR4D6, OR4D9, OR4E2, OR4F15, OR4F17, OR4F5, OR4F6, OR4K1, OR4K13, OR4K14, OR4K15, OR4K17, OR4K2, OR4K5, OR4M1, OR4M2, OR4N2, OR4N4, OR4N5, OR4P4, OR4Q3, OR4S1, OR4S2, OR4X1, OR4X2, OR51A2, OR51A4, OR51A7, OR51B2, OR51B4, OR51B5, OR51B6, OR51D1, OR51E1, OR51E2, OR51F1, OR51F2, OR51G1, OR51G2, OR51I1, OR51I2, OR51L1, OR51M1, OR51Q1, OR51S1, OR51T1, OR51V1, OR52A1, OR52A5, OR52B2, OR52B4, OR52B6, OR52D1, OR52E2, OR52E4, OR52E6, OR52E8, OR52H1, OR52I1, OR52I2, OR52J3, OR52K1, OR52K2, OR52L1, OR52M1, OR52N1, OR52N2, OR52N4, OR52N5, OR52R1, OR52W1, OR56A1, OR56A3, OR56A4, OR56A5, OR56B1, OR56B4, OR5A1, OR5A2, OR5AC2, OR5AK2, OR5AN1, OR5AP2, OR5AR1, OR5AS1, OR5AU1, OR5B12, OR5B17, OR5B2, OR5B21, OR5B3, OR5C1, OR5D13, OR5D14, OR5D16, OR5D18, OR5F1, OR5H1, OR5H14, OR5H15, OR5H2, OR5H6, OR5I1, OR5J2, OR5K1, OR5K2, OR5K3, OR5K4, OR5L1, OR5L2, OR5M1, OR5M10, OR5M11, OR5M3, OR5M8, OR5M9, OR5P2, OR5P3, OR5T1, OR5T2, OR5T3, OR5V1, OR5W2, OR6A2, OR6B1, OR6B2, OR6B3, OR6C1, OR6C2, OR6C3, OR6C4, OR6C6, OR6C68, OR6C70, OR6C74, OR6C75, OR6C76, OR6F1, OR6K2, OR6K3, OR6K6, OR6M1, OR6N1, OR6N2, OR6P1, OR6Q1, OR6S1, OR6T1, OR6V1, OR6X1, OR6Y1, OR7A10, OR7A17, OR7A5, OR7C1, OR7C2, OR7D2, OR7D4, OR7E24, OR7G2, OR8A1, OR8B12, OR8B2, OR8B3, OR8B4, OR8B8, OR8D1, OR8D2, OR8D4, OR8G1, OR8G5, OR8H1, OR8H2, OR8H3, OR8I2, OR8J1, OR8J3, OR8K1, OR8K3, OR8K5, OR8S1, OR8U1, OR8U3, OR9A2, OR9A4, OR9G1, OR9G4, OR9I1, OR9K2, OR9Q1, OR9Q2, OTOP1, OTOP2, OTOP3, OXER1, OXGR1, OXTR, P2RY1, P2RY10, P2RY11, P2RY12, P2RY13, P2RY14, P2RY2, P2RY4, P2RY6, P2RY8, PACC1, PAQR3, PAQR4, PAQR5, PAQR6, PAQR7, PAQR8, PAQR9, PARVB, PCDH11Y, PCDH20, PCDHA10, PCDHA9, PCDHGA9, PCDHGC3, PCNX1, PCNX2, PCNX3, PCNX4, PDPN, PEDS1, PEDS1-UBE2V1, PERP, PGAP4, PGAP6, PHLDB2, PKD1, PKD2L2, PKDREJ, PLLP, PLPP1, PLPP2, PLPP4, PLPP5, PLPP6, PLPP7, PMP22, POLR1E, POPDC1, POPDC2, POPDC3, PPAN-P2RY11, PRAF2, PREB, PRLHR, PROKR1, PROKR2, PROM1, PROM2, PRPH2, PRRT1, PRRT2, PRRT3, PRRT4, PSEN1, PSEN2, PSENEN, PTAFR, PTCH1, PTCH2, PTCHD1, PTCHD3, PTCHD4, PTCRA, PTGDR, PTGDR2, PTGER1, PTGER2, PTGER3, PTGER4, PTGFR, PTGIR, PTH1R, PTH2R, PTPRO, QRFPR, RABAC1, REEP2, REEP3, REEP4, REEP5, REEP6, RETREG2, RETREG3, RGR, RNF103, RNF121, RNF130, RNF139, RNF145, RNF170, RNF175, RNF182, RNF185, RNF186, RNF19A, RNF19B, RNF213, RNF215, RNF217, RNF26, RNF5, RNFT1, RNFT2, ROM1, RRH, RXFP1, RXFP2, RXFP3, RXFP4, RYR3, S1PR2, S1PR3, S1PR4, S1PR5, SACM1L, SAMD8, SCTR, SEL1L3, SELENOP, SERINC1, SERINC2, SERINC3, SERINC4, SERINC5, SEZ6, SLC33A2, SLC35D4, SLC49A3, SLC49A4, SLC60A1, SLC60A2, SLC61A1, SLC66A2, SLC66A3, SLC67A2, SLC71A1, SLC71A2, SLC75A1, SLC9D1, SMG5, SMIM7, SMO, SPAG4, SPAG9, SPNS3, SSPN, SSTR1, SSTR2, SSTR3, SSTR4, SSTR5, ST7, ST7L, STARD3, STARD3NL, STIMATE, STIMATE-MUSTN1, STING1, STX17, SUCNR1, SV2A, SV2B, SV2C, SVOP, SVOPL, SYNDIG1, SYNDIG1L, SYNGR1, SYNGR2, SYNGR3, SYNGR4, SYNPR, SYPL1, SYPL2, SYS1, SYVN1, TAAR1, TAAR2, TAAR5, TAAR6, TAAR8, TAAR9, TACR1, TACR2, TACR3, TAOK2, TAPT1, TAS1R1, TAS1R2, TAS1R3, TAS2R1, TAS2R10, TAS2R13, TAS2R14, TAS2R16, TAS2R19, TAS2R20, TAS2R3, TAS2R30, TAS2R31, TAS2R38, TAS2R39, TAS2R4, TAS2R40, TAS2R41, TAS2R42, TAS2R43, TAS2R46, TAS2R5, TAS2R50, TAS2R60, TAS2R7, TAS2R8, TAS2R9, TBC1D19, TBC1D20, TBC1D32, TBC1D8, TBXA2R, TCIRG1, TEDDM1, TEX2, TEX261, TEX28, TIGIT, TLCD1, TLCD2, TLCD3A, TLCD4, TLCD4-RWDD3, TLCD5, TLR9, TM2D1, TM2D2, TM2D3, TM4SF1, TM4SF18, TM4SF19, TM4SF20, TM4SF4, TM4SF5, TM6SF1, TM6SF2, TM7SF3, TM9SF1, TM9SF3, TMBIM1, TMCC1, TMCC2, TMCC3, TMCO1, TMCO4, TMEFF2, TMEM100, TMEM101, TMEM106C, TMEM107, TMEM109, TMEM114, TMEM115, TMEM116, TMEM117, TMEM120A, TMEM120B, TMEM121, TMEM121B, TMEM125, TMEM126B, TMEM127, TMEM128, TMEM129, TMEM131, TMEM134, TMEM135, TMEM138, TMEM140, TMEM141, TMEM144, TMEM145, TMEM147, TMEM14A, TMEM14B, TMEM14C, TMEM150A, TMEM150B, TMEM150C, TMEM151A, TMEM151B, TMEM156, TMEM160, TMEM161A, TMEM161B, TMEM164, TMEM167B, TMEM168, TMEM169, TMEM17, TMEM170A, TMEM170B, TMEM171, TMEM174, TMEM175, TMEM176A, TMEM176B, TMEM177, TMEM178B, TMEM179, TMEM179B, TMEM18, TMEM181, TMEM182, TMEM184A, TMEM184B, TMEM184C, TMEM185A, TMEM185B, TMEM186, TMEM187, TMEM196, TMEM198, TMEM200A, TMEM200B, TMEM200C, TMEM201, TMEM202, TMEM203, TMEM204, TMEM205, TMEM209, TMEM212, TMEM214, TMEM215, TMEM216, TMEM217, TMEM218, TMEM219, TMEM220, TMEM221, TMEM222, TMEM223, TMEM225, TMEM229A, TMEM229B, TMEM230, TMEM232, TMEM233, TMEM235, TMEM236, TMEM237, TMEM238, TMEM239, TMEM242, TMEM244, TMEM245, TMEM247, TMEM248, TMEM253, TMEM254, TMEM255A, TMEM255B, TMEM256, TMEM258, TMEM259, TMEM26, TMEM260, TMEM270, TMEM278, TMEM31, TMEM33, TMEM35A, TMEM35B, TMEM37, TMEM38A, TMEM38B, TMEM39A, TMEM39B, TMEM40, TMEM41A, TMEM41B, TMEM42, TMEM43, TMEM44, TMEM45A, TMEM45B, TMEM47, TMEM50A, TMEM50B, TMEM54, TMEM60, TMEM62, TMEM63A, TMEM63C, TMEM65, TMEM67, TMEM68, TMEM69, TMEM70, TMEM71, TMEM72, TMEM74, TMEM74B, TMEM79, TMEM80, TMEM82, TMEM86A, TMEM87A, TMEM87B, TMEM88, TMEM91, TMEM94, TMEM97, TMPPE, TMTC1, TMTC2, TMTC3, TMTC4, TMUB1, TMUB2, TMX2, TNFRSF10A, TNFRSF10D, TP53I11, TPRA1, TRAM1, TRAM1L1, TRAM2, TRARG1, TSC1, TSHR, TSPAN1, TSPAN10, TSPAN11, TSPAN12, TSPAN13, TSPAN14, TSPAN15, TSPAN16, TSPAN17, TSPAN18, TSPAN19, TSPAN2, TSPAN3, TSPAN31, TSPAN32, TSPAN33, TSPAN4, TSPAN5, TSPAN6, TSPAN7, TSPAN8, TSPAN9, TTC39A, TTC39B, TTC39C, TTYH3, TVP23C-CDRT4, UMOD, UNC50, UNC93A, UNC93B1, UPK1A, UPK1B, UTS2R, VANGL1, VANGL2, VEZT, VIPR1, VIPR2, VMA12, VMP1, VN1R1, VN1R4, VTCN1, WLS, WNT2B, XCR1, XKR4, XKR5, XKR6, XKR7, XKR8, XKR9, XPR1, YIF1A, YIF1B, YIPF1, YIPF2, YIPF4, YIPF5, YIPF6, YIPF7, ZFTRAF1

Column: elife-81398-fig2-data4.xlsx-S0078-A2-Symbol
Genes (1425): AASDH, ABCA13, ABCC11, ABCG2, ABHD1, ABHD16A, ABHD3, ACER3, ACKR2, ACKR3, ACKR4, ACKR5, ADGRA1, ADGRA2, ADGRA3, ADGRB1, ADGRB2, ADGRB3, ADGRD1, ADGRD2, ADGRE1, ADGRE2, ADGRE3, ADGRF1, ADGRF3, ADGRF4, ADGRF5, ADGRG1, ADGRG2, ADGRG3, ADGRG4, ADGRG5, ADGRG6, ADGRG7, ADGRL1, ADGRL2, ADGRL3, ADGRL4, ADGRV1, ADIPOR1, ADIPOR2, ADORA1, ADORA2A, ADORA2B, ADORA3, ADRA1A, ADRA1B, ADRA1D, ADRA2A, ADRA2B, ADRA2C, ADRB1, ADRB2, ADRB3, ADTRP, AGTR2, AGTRAP, AIG1, ALDH16A1, ALOX5AP, AMFR, ANO10, ANO3, ANO4, ANO5, ANO7, ANO8, APH1A, APH1B, APLNR, APOL1, APOL2, APOL6, APOLD1, ARSF, ARSH, ARSL, ASTN1, ASTN2, ATRAID, ATRN, ATRNL1, AUP1, AVPR1A, BDKRB1, BDKRB2, BEST3, BEST4, BFAR, BMPR2, BRI3, BRI3BP, BRS3, BSCL2, BTN2A2, C3AR1, C5AR1, C5AR2, CALCR, CALHM5, CASD1, CATSPERQ, CCDC51, CCKAR, CCKBR, CCR1, CCR10, CCR2, CCR3, CCR4, CCR5, CCR6, CCR7, CCR8, CCR9, CCRL2, CD151, CD19, CD200, CD34, CD36, CD37, CD47, CD53, CD63, CD81, CD82, CD9, CDAN1, CDH11, CELSR1, CELSR2, CELSR3, CKLF, CKLF-CMTM1, CLEC7A, CLPTM1, CLPTM1L, CLRN1, CLRN2, CLRN3, CMKLR1, CMKLR2, CMTM1, CMTM2, CMTM3, CMTM4, CMTM5, CMTM6, CMTM7, CMTM8, CNIH1, CNIH2, CNIH3, CNIH4, CNR1, CNR2, CRHR1, CRHR2, CTAGE1, CWH43, CX3CR1, CXCR1, CXCR2, CXCR3, CXCR4, CXCR5, CXCR6, CYSLTR1, CYSLTR2, DAPL1, DCST1, DCST2, DCSTAMP, DDR1, DENND4B, DENND4C, DENND5A, DENND5B, DERL2, DERL3, DIP2A, DIP2C, DISP1, DISP2, DISP3, DMAC1, DNAJC13, DNAJC14, DNAJC22, DNAJC25, DPY19L1, DPY19L2, DPY19L3, DPY19L4, DRD1, DRD2, DRD3, DRD4, DRD5, DSEL, DUOXA1, DUOXA2, EDNRA, EDNRB, EMP1, EMP2, EMP3, ENDOD1, ENTREP2, ENTREP3, EPHA1, EPHA3, EPHA4, EPHA5, EPHA8, EPHB2, EPHB6, EPSTI1, ERVFRD-1, ERVV-2, ESYT1, EVI5, EVI5L, F2R, F2RL1, F2RL2, F2RL3, FAABTP, FAIM2, FAM234B, FFAR1, FFAR2, FFAR3, FFAR4, FITM1, FITM2, FMR1NB, FPR1, FPR2, FPR3, FSHR, FZD1, FZD10, FZD2, FZD3, FZD4, FZD5, FZD6, FZD8, FZD9, GABBR1, GABBR2, GABRA1, GABRA2, GABRA3, GABRA4, GABRA5, GABRA6, GABRB1, GABRB2, GABRB3, GABRD, GABRE, GABRG1, GABRG2, GABRG3, GABRP, GABRQ, GABRR1, GABRR2, GABRR3, GALR1, GALR2, GALR3, GCGR, GDAP1, GDAP1L1, GHITM, GHRHR, GHSR, GIPR, GLP1R, GLP2R, GNRHR, GPBAR1, GPER1, GPHRA, GPHRB, GPM6A, GPM6B, GPR101, GPR107, GPR108, GPR119, GPR12, GPR132, GPR135, GPR137, GPR137B, GPR137C, GPR139, GPR141, GPR142, GPR143, GPR146, GPR148, GPR149, GPR15, GPR150, GPR151, GPR152, GPR153, GPR155, GPR156, GPR157, GPR158, GPR160, GPR161, GPR162, GPR17, GPR171, GPR173, GPR176, GPR179, GPR18, GPR180, GPR183, GPR19, GPR20, GPR21, GPR22, GPR25, GPR26, GPR27, GPR3, GPR31, GPR32, GPR33, GPR34, GPR35, GPR37, GPR37L1, GPR39, GPR4, GPR45, GPR50, GPR52, GPR55, GPR6, GPR61, GPR62, GPR63, GPR65, GPR68, GPR75, GPR78, GPR82, GPR83, GPR84, GPR85, GPR87, GPR88, GPRC5A, GPRC5B, GPRC5C, GPRC5D, GPRC6A, GRM1, GRPR, GSG1L, HCAR1, HCAR2, HCAR3, HCRTR1, HCRTR2, HEATR5A, HEPACAM2, HEPH, HHAT, HHATL, HIGD1A, HIGD1B, HIGD1C, HIGD2A, HLA-F, HRH1, HRH2, HRH3, HRH4, HTR1A, HTR1B, HTR1D, HTR1E, HTR1F, HTR2A, HTR2B, HTR2C, HTR3A, HTR3B, HTR3C, HTR3E, HTR4, HTR5A, HTR6, HTR7, HTT, IFI27, IFITM1, IFITM10, IFITM2, IFITM3, IFITM5, IFNAR2, IGSF1, IL23R, IL9R, INSIG1, INSIG2, INTS1, INTS14, ITPR2, ITPR3, ITPRIPL1, JAGN1, JKAMP, KIAA1549, KIDINS220, KIR2DL4, KISS1R, KLB, KNCN, LBR, LDAF1, LEMD2, LEMD3, LEPR, LEPROT, LEPROTL1, LETMD1, LGR4, LGR5, LGR6, LHCGR, LHFPL1, LHFPL2, LHFPL3, LHFPL4, LHFPL6, LHFPL7, LILRB1, LIM2, LMBR1, LMBR1L, LPAR1, LPAR2, LPAR3, LPAR5, LPAR6, LRRC37B, LRRC55, LSR, LTB4R, LTB4R2, LYSET, MADD, MAL, MAL2, MALL, MARVELD1, MARVELD2, MAS1, MAS1L, MC1R, MC2R, MC3R, MC4R, MC5R, MCHR1, MCHR2, MCTP1, MCTP2, MED24, MFSD1, MFSD11, MFSD12, MFSD2B, MFSD6, MIA3, MIMS2, MIP, MLNR, MOG, MOSPD1, MOSPD3, MPDU1, MRGPRD, MRGPRE, MRGPRF, MRGPRG, MRGPRX1, MRGPRX2, MRGPRX3, MRGPRX4, MS4A1, MS4A12, MS4A13, MS4A14, MS4A15, MS4A18, MS4A2, MS4A3, MS4A4A, MS4A4E, MS4A5, MS4A6A, MS4A6E, MS4A7, MS4A8, MTNR1A, MTNR1B, MYADM, MYADML2, MYMK, NAA25, NALF1, NALF2, NAT14, NCAM2, NCKAP1, NCKAP1L, NCKIPSD, NDC1, NEMP1, NEMP2, NINJ1, NINJ2, NKG7, NKPD1, NMBR, NMUR1, NMUR2, NPBWR1, NPBWR2, NPC1L1, NPFFR1, NPFFR2, NPSR1, NPY1R, NPY2R, NPY4R, NPY5R, NRG3, NRSN1, NRSN2, NTSR1, NTSR2, OCIAD1, OCLN, OCSTAMP, OPN1MW, OPN1MW2, OPN1SW, OPN3, OPN5, OPRD1, OPRK1, OPRL1, OPRM1, OR10A2, OR10A3, OR10A4, OR10A5, OR10A6, OR10A7, OR10AD1, OR10AG1, OR10C1, OR10G2, OR10G3, OR10G4, OR10G7, OR10G8, OR10G9, OR10H1, OR10H2, OR10H3, OR10H4, OR10J1, OR10J5, OR10K1, OR10K2, OR10P1, OR10Q1, OR10R2, OR10S1, OR10T2, OR10V1, OR10W1, OR10X1, OR10Z1, OR11A1, OR11G2, OR11H4, OR11H6, OR11L1, OR12D2, OR12D3, OR13A1, OR13C2, OR13C3, OR13C4, OR13C5, OR13C8, OR13C9, OR13D1, OR13F1, OR13G1, OR13H1, OR13J1, OR14A16, OR14C36, OR14I1, OR14J1, OR1A1, OR1A2, OR1B1, OR1C1, OR1D2, OR1D5, OR1E1, OR1E2, OR1F1, OR1G1, OR1I1, OR1J1, OR1J2, OR1J4, OR1K1, OR1L1, OR1L3, OR1L4, OR1L8, OR1N1, OR1N2, OR1Q1, OR1S1, OR1S2, OR2A1, OR2A12, OR2A14, OR2A2, OR2A25, OR2A42, OR2AE1, OR2AG1, OR2AG2, OR2AP1, OR2AT4, OR2B11, OR2B3, OR2B6, OR2C3, OR2D2, OR2D3, OR2F1, OR2F2, OR2G2, OR2G3, OR2G6, OR2H1, OR2H2, OR2J2, OR2J3, OR2K2, OR2L13, OR2L2, OR2L3, OR2L5, OR2L8, OR2M2, OR2M3, OR2M4, OR2M5, OR2M7, OR2S2, OR2T1, OR2T10, OR2T11, OR2T12, OR2T2, OR2T27, OR2T29, OR2T3, OR2T33, OR2T34, OR2T35, OR2T4, OR2T5, OR2T6, OR2T8, OR2V1, OR2V2, OR2W1, OR2W3, OR2Y1, OR2Z1, OR3A1, OR3A2, OR3A3, OR4A15, OR4A16, OR4A5, OR4B1, OR4C11, OR4C12, OR4C13, OR4C15, OR4C16, OR4C3, OR4C46, OR4C6, OR4D1, OR4D10, OR4D11, OR4D2, OR4D5, OR4D6, OR4D9, OR4E2, OR4F15, OR4F17, OR4F5, OR4F6, OR4K1, OR4K13, OR4K14, OR4K15, OR4K17, OR4K2, OR4K5, OR4M1, OR4M2, OR4N2, OR4N4, OR4N5, OR4P4, OR4Q3, OR4S1, OR4S2, OR4X1, OR4X2, OR51A2, OR51A4, OR51A7, OR51B2, OR51B4, OR51B5, OR51B6, OR51D1, OR51E1, OR51E2, OR51F1, OR51F2, OR51G1, OR51G2, OR51I1, OR51I2, OR51L1, OR51M1, OR51Q1, OR51S1, OR51T1, OR51V1, OR52A1, OR52A5, OR52B2, OR52B4, OR52B6, OR52D1, OR52E2, OR52E4, OR52E6, OR52E8, OR52H1, OR52I1, OR52I2, OR52J3, OR52K1, OR52K2, OR52L1, OR52M1, OR52N1, OR52N2, OR52N4, OR52N5, OR52R1, OR52W1, OR56A1, OR56A3, OR56A4, OR56A5, OR56B1, OR56B4, OR5A1, OR5A2, OR5AC2, OR5AK2, OR5AN1, OR5AP2, OR5AR1, OR5AS1, OR5AU1, OR5B12, OR5B17, OR5B2, OR5B21, OR5B3, OR5C1, OR5D13, OR5D14, OR5D16, OR5D18, OR5F1, OR5H14, OR5H15, OR5H2, OR5H6, OR5I1, OR5J2, OR5K1, OR5K2, OR5K3, OR5K4, OR5L1, OR5L2, OR5M1, OR5M10, OR5M11, OR5M3, OR5M8, OR5M9, OR5P2, OR5P3, OR5T1, OR5T2, OR5T3, OR5V1, OR5W2, OR6A2, OR6B1, OR6B2, OR6B3, OR6C1, OR6C2, OR6C3, OR6C4, OR6C6, OR6C68, OR6C70, OR6C74, OR6C75, OR6C76, OR6F1, OR6K2, OR6K3, OR6K6, OR6M1, OR6N1, OR6N2, OR6P1, OR6Q1, OR6S1, OR6T1, OR6V1, OR6X1, OR6Y1, OR7A10, OR7A17, OR7A5, OR7C1, OR7C2, OR7D2, OR7D4, OR7E24, OR7G2, OR8A1, OR8B12, OR8B2, OR8B3, OR8B4, OR8B8, OR8D1, OR8D2, OR8D4, OR8G1, OR8G5, OR8H1, OR8H2, OR8H3, OR8I2, OR8J1, OR8J3, OR8K1, OR8K3, OR8K5, OR8S1, OR8U1, OR8U3, OR9A2, OR9A4, OR9G1, OR9G4, OR9I1, OR9K2, OR9Q1, OR9Q2, OTOP1, OTOP2, OTOP3, OXER1, OXGR1, OXTR, P2RY1, P2RY10, P2RY11, P2RY12, P2RY13, P2RY14, P2RY2, P2RY4, P2RY6, P2RY8, PACC1, PAQR3, PAQR4, PAQR5, PAQR6, PAQR7, PAQR8, PAQR9, PARVB, PCDH11Y, PCDH20, PCDHA10, PCDHA9, PCDHGA9, PCDHGC3, PCNX1, PCNX2, PCNX3, PCNX4, PDPN, PEDS1, PEDS1-UBE2V1, PERP, PGAP4, PGAP6, PHLDB2, PKD1, PKD2L2, PKDREJ, PLLP, PLPP1, PLPP2, PLPP4, PLPP5, PLPP6, PLPP7, PMP22, POLR1E, POPDC1, POPDC2, POPDC3, PPAN-P2RY11, PRAF2, PREB, PRLHR, PROKR1, PROKR2, PROM1, PROM2, PRPH2, PRRT1, PRRT2, PRRT3, PRRT4, PSEN1, PSEN2, PSENEN, PTAFR, PTCH1, PTCH2, PTCHD1, PTCHD3, PTCHD4, PTCRA, PTGDR, PTGDR2, PTGER1, PTGER2, PTGER3, PTGER4, PTGFR, PTGIR, PTH1R, PTH2R, PTPRO, QRFPR, RABAC1, REEP2, REEP3, REEP4, REEP5, REEP6, RETREG2, RETREG3, RGR, RNF103, RNF121, RNF130, RNF139, RNF145, RNF170, RNF175, RNF182, RNF185, RNF186, RNF19A, RNF19B, RNF213, RNF215, RNF217, RNF26, RNF5, RNFT1, RNFT2, ROM1, RRH, RXFP1, RXFP2, RXFP3, RXFP4, RYR3, S1PR2, S1PR3, S1PR4, S1PR5, SACM1L, SAMD8, SCTR, SEL1L3, SELENOP, SERINC1, SERINC2, SERINC3, SERINC4, SERINC5, SEZ6, SLC33A2, SLC35D4, SLC49A3, SLC49A4, SLC60A1, SLC60A2, SLC61A1, SLC66A2, SLC66A3, SLC67A2, SLC71A1, SLC71A2, SLC75A1, SLC9D1, SMG5, SMIM7, SMO, SPAG4, SPAG9, SPNS3, SSPN, SSTR1, SSTR2, SSTR3, SSTR4, SSTR5, ST7, ST7L, STARD3, STARD3NL, STIMATE, STIMATE-MUSTN1, STING1, STX17, SUCNR1, SV2A, SV2B, SV2C, SVOP, SVOPL, SYNDIG1, SYNDIG1L, SYNGR1, SYNGR2, SYNGR3, SYNGR4, SYNPR, SYPL1, SYPL2, SYS1, SYVN1, TAAR1, TAAR2, TAAR5, TAAR6, TAAR8, TAAR9, TACR1, TACR2, TACR3, TAOK2, TAPT1, TAS1R1, TAS1R2, TAS1R3, TAS2R1, TAS2R10, TAS2R13, TAS2R14, TAS2R16, TAS2R19, TAS2R20, TAS2R3, TAS2R30, TAS2R31, TAS2R38, TAS2R39, TAS2R4, TAS2R40, TAS2R41, TAS2R42, TAS2R43, TAS2R46, TAS2R5, TAS2R50, TAS2R60, TAS2R7, TAS2R8, TAS2R9, TBC1D19, TBC1D20, TBC1D32, TBC1D8, TBXA2R, TCIRG1, TEDDM1, TEX2, TEX261, TEX28, TIGIT, TLCD1, TLCD2, TLCD3A, TLCD4, TLCD4-RWDD3, TLCD5, TLR9, TM2D1, TM2D2, TM2D3, TM4SF1, TM4SF18, TM4SF19, TM4SF20, TM4SF4, TM4SF5, TM6SF1, TM6SF2, TM7SF3, TM9SF1, TM9SF3, TMBIM1, TMCC1, TMCC2, TMCC3, TMCO1, TMCO4, TMEFF2, TMEM100, TMEM101, TMEM106C, TMEM107, TMEM109, TMEM114, TMEM115, TMEM116, TMEM117, TMEM120A, TMEM120B, TMEM121, TMEM121B, TMEM125, TMEM126B, TMEM127, TMEM128, TMEM129, TMEM131, TMEM134, TMEM135, TMEM138, TMEM140, TMEM141, TMEM144, TMEM145, TMEM147, TMEM14A, TMEM14B, TMEM150A, TMEM150B, TMEM150C, TMEM151A, TMEM151B, TMEM156, TMEM160, TMEM161A, TMEM161B, TMEM164, TMEM167B, TMEM168, TMEM169, TMEM17, TMEM170A, TMEM170B, TMEM171, TMEM174, TMEM175, TMEM176A, TMEM176B, TMEM177, TMEM178B, TMEM179, TMEM179B, TMEM18, TMEM181, TMEM182, TMEM184A, TMEM184B, TMEM184C, TMEM185A, TMEM185B, TMEM186, TMEM187, TMEM196, TMEM198, TMEM200A, TMEM200B, TMEM200C, TMEM201, TMEM202, TMEM203, TMEM204, TMEM205, TMEM209, TMEM212, TMEM214, TMEM215, TMEM216, TMEM217, TMEM218, TMEM219, TMEM220, TMEM221, TMEM222, TMEM223, TMEM225, TMEM229A, TMEM229B, TMEM230, TMEM232, TMEM233, TMEM235, TMEM236, TMEM237, TMEM238, TMEM239, TMEM242, TMEM244, TMEM245, TMEM247, TMEM248, TMEM253, TMEM254, TMEM255A, TMEM255B, TMEM256, TMEM258, TMEM259, TMEM26, TMEM260, TMEM270, TMEM278, TMEM31, TMEM33, TMEM35A, TMEM35B, TMEM37, TMEM38A, TMEM38B, TMEM39A, TMEM39B, TMEM40, TMEM41A, TMEM41B, TMEM42, TMEM43, TMEM44, TMEM45A, TMEM45B, TMEM47, TMEM50A, TMEM50B, TMEM54, TMEM60, TMEM62, TMEM63A, TMEM63C, TMEM65, TMEM67, TMEM68, TMEM69, TMEM70, TMEM71, TMEM72, TMEM74, TMEM74B, TMEM79, TMEM80, TMEM82, TMEM86A, TMEM87A, TMEM87B, TMEM88, TMEM91, TMEM94, TMEM97, TMPPE, TMTC1, TMTC2, TMTC3, TMTC4, TMUB1, TMUB2, TMX2, TNFRSF10A, TNFRSF10D, TP53I11, TPRA1, TRAM1, TRAM1L1, TRAM2, TRARG1, TSC1, TSHR, TSPAN1, TSPAN10, TSPAN11, TSPAN12, TSPAN13, TSPAN14, TSPAN15, TSPAN16, TSPAN17, TSPAN18, TSPAN19, TSPAN2, TSPAN3, TSPAN31, TSPAN32, TSPAN33, TSPAN4, TSPAN5, TSPAN6, TSPAN7, TSPAN8, TSPAN9, TTC39A, TTC39B, TTC39C, TTYH3, TVP23C-CDRT4, UMOD, UNC50, UNC93A, UNC93B1, UPK1A, UPK1B, UTS2R, VANGL1, VANGL2, VEZT, VIPR1, VIPR2, VMA12, VMP1, VN1R1, VN1R4, VTCN1, WLS, WNT2B, XCR1, XKR4, XKR5, XKR6, XKR7, XKR8, XKR9, XPR1, YIF1A, YIF1B, YIPF1, YIPF2, YIPF4, YIPF5, YIPF6, YIPF7, ZFTRAF1
